Paper: PMC6642175 (part 1 of 4)
Source: Rummagene, which extracts columns of genes from supplementary tables. Genes are given as human symbols even where the study used another organism, and not in the table's order.

Column: 41467_2019_11180_MOESM4_ESM.xlsx-A_HI-II-14_aligned_chainpairs-Gene_symbol_1
Caption: among 573 proteins with their binding interfaces resolved at the residue level (Supplementary Data **1a**)  Supplementary Data 1
Genes (335): ACTB, ACTG1, ACTN1, ACTN2, ACTN4, ADRM1, ALDOA, AP1G1, AP2B1, APPL1, ARAF, ARL2, ASPA, ATF4, ATP5F1A, ATP6V1G1, AZIN1, BAD, BAG1, BAG6, BAK1, BCL6, BIRC2, BMAL1, BMI1, BNIP3, BTG1, BTG2, CALCOCO2, CASP9, CBFA2T2, CCNC, CCND1, CCND2, CCND3, CDC16, CDC23, CDC42, CDK1, CDK4, CDK6, CFL1, CFL2, CIRBP, CLK2, CLK3, CLNS1A, CNOT8, CRMP1, CRYAA, CRYBA1, CTBP1, CUL3, CUL5, DARS1, DDX6, DNAL4, DPYSL2, DR1, E2F6, EEF1B2, EEF1D, EEF1G, EIF2B4, EIF3K, EIF4A2, EIF4A3, EIF4E, ELOC, ERCC2, EXOSC1, EXOSC8, FMR1, FOS, GABARAPL1, GABARAPL2, GEMIN7, GFAP, GINS2, GLRX3, GNAI1, GNAI2, GNAI3, GSTA2, GSTM3, GTF2A1, GTF2H3, H4C13, HBD, HBS1L, HOMER3, HOXA1, HPRT1, HSP90AB1, HSPA2, HSPA8, IFIT1, IFT27, IKZF1, ILK, IMPA1, ISG15, KARS1, KCTD15, KEAP1, KLHL3, KPNA1, KPNA2, KPNA3, KPNA4, KPNA5, KRT13, KRT15, KRT2, KRT20, KRT31, KRT33B, KRT38, KRT4, KRT40, KRT5, KRT6A, KRT6B, KRT71, KRT8, KRT81, KRT83, KRTAP10-7, KRTAP10-9, KRTAP4-12, KRTAP9-2, LAMTOR3, LAMTOR5, LDB1, LDHA, LIG4, LIN7A, LMO1, LMO2, LMO4, LMX1B, LSM1, LSM3, LSM5, LSM6, MAD2L1, MAGOH, MAPK6, MAPRE1, MAPRE2, MAT2A, MAX, MCM2, METTL1, MID1, MLH1, MORF4L1, MORF4L2, MPP2, MPP3, MTMR6, MTMR7, MYD88, NCK2, NEDD9, NELFA, NFRKB, NFYA, NFYB, NME1, NONO, NPM1, NPM3, NR0B1, NUDT21, NUP50, NUP58, NUP62, NXT1, NXT2, OAZ3, ODC1, PACSIN2, PACSIN3, PDCD10, PDCD6, PEX19, PGBD1, PHC2, PMF1, PNRC2, POLE3, POLR1C, POLR2J, PPIE, PPP1CA, PPP1CB, PPP1CC, PPP3CA, PRKAA1, PRKAA2, PRKAB2, PRMT1, PRPS1, PRPS2, PSMA1, PSMA3, PSMC1, PSMC3, PSMC4, PSMC6, PSMD7, PTK2, PYGB, RAB3A, RAB3IL1, RAD23A, RAD23B, RAN, RAP1B, RAP2B, RARA, RARB, RBBP4, RBM3, RBM39, RBM8A, RBMX, RBMY1A1, REL, RFC4, RHOA, RHOJ, RING1, RNF14, RPGR, RUNX1T1, RUVBL1, RXRB, RXRG, S100A1, S100A14, S100A2, S100A4, S100B, SCAND1, SEC24D, SEPTIN1, SEPTIN5, SEPTIN6, SEPTIN7, SEPTIN9, SF3B4, SH3GL1, SH3GLB1, SKP1, SLU7, SNAP23, SNF8, SNRPA, SNRPF, SNW1, STK25, STX11, STX3, STX4, STXBP1, SULT1A1, SULT2A1, SULT2B1, SUMO1, SUMO2, SUMO3, TARBP2, TARS1, TBC1D5, TCF12, TNFAIP1, TNNC2, TNNT1, TOB2, TPM1, TRAF1, TRAF2, TRAF5, TRAPPC3, TRIM17, TRIM21, TRIM23, TRIM27, U2AF1, U2AF2, UBB, UBC, UBE2D1, UBE2D3, UBE2D4, UBE2E2, UBE2E3, UBE2I, UBE2K, UBE2L6, VAMP2, VCP, VIM, VPS29, WASL, XIAP, ZBTB1, ZBTB24, ZBTB48, ZBTB49, ZBTB5, ZBTB6, ZKSCAN1, ZKSCAN7, ZNF138, ZNF16, ZNF165, ZNF175, ZNF232, ZNF24, ZNF408, ZNF410, ZNF417, ZNF446, ZNF460, ZNF473, ZNF483, ZNF496, ZNF587, ZSCAN12, ZSCAN21, ZSCAN32, ZSCAN9

Column: 41467_2019_11180_MOESM4_ESM.xlsx-A_HI-II-14_aligned_chainpairs-Gene_symbol_2
Caption: among 573 proteins with their binding interfaces resolved at the residue level (Supplementary Data **1a**)  Supplementary Data 1
Genes (342): ABTB1, ACTG1, ACTN3, ACY3, AIMP2, ALDOC, ANAPC13, AP1M2, AP1S2, APPL2, ARFGAP1, ARHGDIA, ARIH2, ARL2BP, ASF1A, ASPSCR1, ATG4A, ATP5F1B, ATP6V1E2, AZIN2, BAG3, BCAR3, BCL11A, BCL2A1, BCL2L1, BCL2L2, BCL6B, BIRC7, BNIP3L, BOLA1, CALCOCO1, CALCOCO2, CASP10, CASP9, CDC26, CDC37L1, CDK4, CDK5, CDK6, CDK8, CDKN1A, CDKN1B, CDKN2B, CDKN2C, CDKN2D, CEBPG, CFL1, CFL2, CHRAC1, CKS1B, CLK3, CNOT7, CNOT8, CPSF7, CRYAB, CRYBB1, CRYBB3, CTBP2, DCP1A, DPYSL3, DPYSL5, DRAP1, DSTN, DYNLL2, EDC3, EEF1G, EIF2B2, EIF3L, EIF4EBP1, EIF4EBP2, EIF4EBP3, EIF4ENIF1, ELOB, ESRRG, EXOSC5, FBXO17, FBXO2, FBXO44, FXR2, GABARAPL1, GABARAPL2, GEMIN6, GINS4, GSTA4, GSTM4, GSTM5, GTF2A2, GTF2H2C_2, HAT1, HBQ1, HBZ, HEBP2, HIF1A, HOMER1, HSPA8, HSPBP1, IFIT3, IFT25, IMPA2, IRAK4, JUNB, KCTD1, KCTD13, KLF15, KLHL12, KLHL2, KLHL3, KPNA6, KRAS, KRT13, KRT15, KRT19, KRT20, KRT31, KRT33B, KRT38, KRT40, KRT6C, KRT71, KRT72, KRT73, KRT77, KRT79, KRT80, KRT81, KRT83, KRT86, KRTAP10-1, KRTAP10-11, KRTAP10-5, KRTAP10-7, KRTAP10-9, KRTAP4-11, KRTAP4-7, KRTAP9-2, L3MBTL3, LAMTOR2, LAMTOR4, LDB1, LDHB, LHX6, LHX8, LIN7A, LPXN, LSM2, LSM3, LSM5, LSM6, LSM7, MAD2L1BP, MAGOHB, MAPKAPK5, MAPRE1, MAPRE3, MAT2B, MCM6, MICALL2, MID2, MIS12, MRGBP, MSH3, MTA1, MTMR9, MXI1, NAPB, NEFL, NELFCD, NEUROG3, NFYB, NGLY1, NME3, NME4, NPM2, NR1H2, NR1H3, NR5A1, NSFL1C, NUP50, NUP54, NUP62, NUTF2, NXF3, OAZ3, OTUB1, PACSIN1, PALS1, PARD6B, PARVA, PARVG, PBX2, PDCD10, PDCD4, PDE6D, PEF1, PELO, PEX3, PGBD1, PHF12, PIAS2, POLE4, POLR1C, POLR1D, PPIL1, PPIL3, PPP1R16A, PPP1R2B, PPP3R1, PRDM14, PRKAB2, PRKAG1, PRKRA, PRMT8, PRPS2, PRPSAP1, PRTFDC1, PSMA3, PSMA6, PSMB4, PSMC6, PSMD10, PSMD14, PSMD2, PSMD9, PSPC1, PUF60, PYGL, RAB3IP, RABIF, RASSF5, RBM8A, RBMX, RBMY1A1, RBMY1F, RELA, RFC5, RGS17, RGS20, RHOJ, RING1, RNF111, RNF126, RNF14, RNF7, RPGRIP1, RUVBL2, RXRB, RXRG, RYBP, S100A16, S100A2, S100B, S100P, SEC23B, SENP2, SEPTIN10, SEPTIN12, SEPTIN3, SEPTIN5, SEPTIN6, SF3B2, SF3B4, SH3GL2, SH3GLB2, SNAP23, SNAP29, SNRPA, SNRPA1, SNRPD1, SNRPG, SORBS2, SRPK2, STK26, STX11, STX12, STX19, STX4, STX7, SULT1B1, SULT2B1, SUMO1, TARS3, TBP, TFDP1, TFDP2, TNNI3, TOB2, TP53BP2, TPM1, TPM3, TPM4, TRAF6, TRAPPC6A, TRIM38, TRIM39, TWIST2, U2AF2, UBA2, UBE2D4, UBE2I, UBE3A, UBXN2B, UCHL5, UNC119, USP18, VAMP1, VAMP2, VAMP3, VAMP4, VAMP5, VCP, VPS25, VPS29, VPS35, WDR4, XAB2, XRCC4, YAF2, YES1, ZBTB26, ZBTB43, ZBTB7B, ZBTB8A, ZKSCAN4, ZKSCAN7, ZNF101, ZNF250, ZNF264, ZNF396, ZNF397, ZNF417, ZNF446, ZNF449, ZNF473, ZNF483, ZNF496, ZNF572, ZNF581, ZNF792, ZSCAN16, ZSCAN21, ZSCAN22, ZSCAN32

Column: 41467_2019_11180_MOESM4_ESM.xlsx-B_IntAct_aligned_chainpairs-Gene_symbol_1
Caption: among 573 proteins with their binding interfaces resolved at the residue level (Supplementary Data **1a**)  Supplementary Data 1
Genes (1768): ABCA1, ABCD1, ABCG5, ABI1, ABI2, ABL1, ABL2, ACTB, ACTG1, ACTL6A, ACTN1, ACTN2, ACTN4, ACTR2, ACVR1B, ADAP1, ADORA2A, ADRM1, AFF1, AFF4, AGER, AGO2, AGO4, AHSP, AIMP1, AK6, AKR7A2, AKT1, ALDH2, ALOX12B, AMFR, ANAPC1, ANAPC10, ANAPC13, ANAPC15, ANAPC16, ANAPC2, ANAPC4, ANAPC5, ANG, ANK2, ANKS6, AP1B1, AP2B1, AP2M1, AP3M1, AP4E1, AP4M1, APAF1, APBB2, APC, APH1A, APLP2, APP, APPL1, AQR, ARAF, ARF1, ARF6, ARFGEF2, ARFIP2, ARHGAP15, ARHGAP45, ARHGDIA, ARHGEF11, ARHGEF12, ARHGEF19, ARHGEF2, ARIH1, ARIH2, ARL2, ARL2BP, ARL3, ARL6, ARNT, ARPC1A, ARPC1B, ARPC5L, ARRB1, ARRB2, ARTN, ASB15, ASF1A, ASF1B, ASH2L, ASPA, ASPSCR1, ATF1, ATF2, ATF4, ATF5, ATF7, ATG12, ATG13, ATG3, ATG4A, ATG4B, ATG5, ATG7, ATL3, ATOX1, ATP5PB, ATP6V1E2, ATXN1, AURKA, AURKB, AURKC, AXIN1, AZIN1, AZIN2, B2M, BACH2, BAD, BAG1, BAG2, BAG3, BAG4, BAG5, BAG6, BAIAP2, BAK1, BANF1, BARD1, BAX, BCAS2, BCKDHB, BCL2, BCL2A1, BCL2L1, BCL2L10, BCL2L11, BCL2L2, BCL6, BCL9, BCOR, BECN1, BID, BIN2, BIRC2, BIRC3, BIRC5, BIRC7, BMI1, BMP1, BMP2, BMPR1A, BMPR1B, BNIP3, BOLA3, BOP1, BRAF, BRCA2, BRCC3, BRK1, BROX, BTBD1, BTBD2, BTG1, BTG2, BTRC, BUB1, BUB1B, C1QA, C1QTNF9, C1R, C3, CAB39, CABP1, CACNA1C, CACNA1I, CALCOCO1, CALCOCO2, CALCRL, CALM3, CALML3, CAMK2A, CAMK2B, CAND1, CANX, CAPN1, CAPNS1, CAPZA2, CASC3, CASP1, CASP10, CASP3, CASP7, CASP8, CASP9, CATSPER1, CAVIN1, CAVIN3, CBFB, CBL, CBX1, CBX4, CBX5, CBX7, CCL5, CCNA2, CCNB1, CCND1, CCND2, CCNE1, CCNK, CCNT1, CCR5, CCT4, CD180, CD200R1, CD48, CD80, CD86, CDC16, CDC20, CDC23, CDC26, CDC27, CDC37, CDC37L1, CDC42, CDC5L, CDC7, CDCA8, CDH1, CDH2, CDH5, CDK1, CDK11A, CDK14, CDK19, CDK2, CDK3, CDK4, CDK5, CDK6, CDK7, CDK8, CDK9, CDKN1A, CDKN1B, CDKN2C, CDKN2D, CDKN3, CDT1, CEACAM1, CEBPB, CEBPD, CEBPG, CENPA, CENPS, CEP170, CFB, CFL1, CFL2, CGA, CHAF1B, CHD7, CHD8, CHMP1A, CHMP2B, CHMP3, CHMP4B, CHN2, CHRAC1, CHRNB2, CHUK, CIRBP, CLEC12A, CLIP1, CLK2, CLK3, CLNS1A, CLOCK, CNOT1, CNOT2, CNOT3, CNOT6, CNOT6L, CNOT7, CNOT8, CNR1, COL4A1, COPB1, COPS2, COPS3, COPS5, COPS6, COPS7A, COPS8, COX4I1, CPAP, CPLX1, CPSF3, CRBN, CREB1, CREBBP, CRMP1, CRX, CRYAA, CRYAB, CRYBA1, CRYBB1, CRYBB2, CRYGC, CSF1, CSF2, CSF2RB, CSNK1A1, CSNK2A2, CSNK2B, CTBP2, CTNNA1, CTNNB1, CTPS2, CUL1, CUL2, CUL3, CUL4A, CUL4B, CUL5, CXCR5, CYFIP1, CYFIP2, CYSLTR1, CYTH2, DAPK1, DARS1, DAXX, DAZ1, DCAF1, DCC, DCLRE1B, DCP1A, DCP2, DCTN1, DCTN2, DCUN1D1, DCUN1D3, DDB1, DDB2, DDX21, DDX39B, DDX3X, DDX41, DDX5, DDX6, DES, DFFB, DHX16, DHX38, DHX58, DHX8, DIABLO, DICER1, DIRAS1, DIS3, DIS3L, DIXDC1, DKC1, DKK1, DLD, DNAJA4, DNAJC15, DNAL4, DNM2, DOCK1, DOCK2, DPYSL2, DRD4, DSN1, DSTN, DTL, DUSP4, DVL1, DVL3, DYNC1H1, DYNLL1, DYNLL2, DYNLT1, DYRK2, E2F1, E2F4, E2F6, EDC3, EEA1, EED, EEF1B2, EEF1D, EFNA1, EFTUD2, EGF, EGFR, EHMT2, EIF1, EIF1AX, EIF1AY, EIF2B1, EIF2B4, EIF2S1, EIF2S2, EIF2S3, EIF3A, EIF3B, EIF3C, EIF3E, EIF3F, EIF3G, EIF3H, EIF3K, EIF3L, EIF3M, EIF4A1, EIF4A3, EIF4E, EIF4EBP1, EIF4EBP3, EIF4G1, EIF4G2, ELL2, ELOB, ELOC, EME1, EME2, EP300, EPAS1, EPHA2, EPHA4, EPHA7, EPHB4, EPOR, EPS15, ERBB2, ERBB3, ERBIN, ERCC1, ERCC2, ERCC3, ESR1, ESYT1, ESYT2, ESYT3, ETF1, EXOC2, EXOSC1, EXOSC10, EXOSC2, EXOSC3, EXOSC4, EXOSC5, EXOSC7, EXOSC9, EYA2, EZH1, EZH2, EZR, F7, FAF1, FAM20C, FANCD2, FANCM, FARSB, FAS, FBL, FBN1, FBP1, FBXL2, FBXO4, FBXO5, FBXW11, FBXW2, FCGR2B, FCGR2C, FGA, FGD2, FGF1, FGF10, FGF2, FGFR1, FGFR2, FGR, FKBP1A, FKBP6, FLNA, FLRT3, FLT1, FLT4, FN1, FNTA, FOS, FOSB, FOSL1, FOXA3, FOXC2, FOXK1, FOXM1, FOXO1, FOXP1, FOXP3, FOXP4, FYN, FZD7, FZR1, GABARAP, GABARAPL1, GABARAPL2, GABBR1, GABPA, GAK, GAS6, GCC2, GCKR, GDF5, GDI1, GEM, GEMIN2, GEMIN7, GET3, GFAP, GFI1, GGA2, GGA3, GH1, GIMAP7, GINS1, GINS2, GIPC1, GIPR, GLMN, GLRX3, GNA13, GNAI1, GNB1, GP1BA, GPN3, GPS1, GPSM2, GRB10, GRB14, GRB2, GSK3A, GSK3B, GSTA2, GSTM4, GSTM5, GTF2A1, GTF2A2, GTF2B, GTF2E1, GTF2E2, GTF2F1, GTF2H3, GTF2H4, GTF2H5, GUCY1A1, H2AC17, H2AC8, H2AX, H2BC13, H3-3B, H3-4, H3C12, H3C13, H4C16, HACE1, HAND2, HAT1, HBA2, HBB, HBD, HBE1, HBG2, HBM, HBZ, HCK, HDAC1, HDAC3, HDAC4, HDGF, HEXB, HEXIM2, HFE, HGF, HHIP, HIC2, HIF1A, HIRA, HJURP, HJV, HLA-DMA, HLA-DMB, HLA-DQA1, HLA-F, HLA-G, HNF1A, HNRNPA1, HNRNPH1, HOMER1, HOOK3, HOXA1, HOXB2, HOXB5, HOXC5, HOXC8, HOXC9, HPRT1, HRAS, HSF1, HSP90AA1, HSP90AB1, HSPA2, HSPA6, HSPA8, HSPB1, HSPB6, HSPB8, HSPBP1, HSPG2, HTR3A, HUS1, IDE, IDH3A, IFIT1, IFIT2, IFIT3, IFNGR1, IFT27, IFT46, IGF1R, IGF2, IGF2BP1, IGFBP1, IGFBP4, IK, IKBKE, IKBKG, IKZF3, IL10, IL12B, IL13, IL13RA1, IL15, IL15RA, IL18, IL1RAP, IL2, IL20RA, IL20RB, IL22RA1, IL23A, IL2RG, IL33R, IL4, IL5RA, IL6, IL6R, IL7R, ILF2, ILK, IMPA2, INCENP, INO80, INPPL1, INSR, INTS3, IPO13, IQGAP1, IRAK1, IRAK2, IRAK4, IRF6, ISG15, ISY1, ITGA4, ITGA6, ITGAL, ITGAV, ITGAX, ITGB1, ITGB1BP1, ITGB3, ITGB4, JAK1, JAM2, JUN, JUNB, JUND, JUP, KANK2, KARS1, KATNAL1, KBTBD7, KCNA10, KCNA3, KCND2, KCNH1, KCNIP1, KCNJ16, KCNN2, KCTD10, KCTD13, KCTD15, KDM1A, KDM2B, KDR, KHDRBS3, KIF21A, KIF23, KIF3A, KIF5A, KIF9, KIR2DS4, KIR3DL1, KIR3DL2, KIR3DS1, KIT, KLC1, KLF10, KLF15, KLHL12, KLHL2, KLHL3, KLHL7, KLRC1, KLRD1, KLRK1, KMT2A, KMT2B, KMT2D, KMT5A, KPNA1, KPNA2, KPNA5, KRT1, KRT13, KRT14, KRT15, KRT16, KRT18, KRT19, KRT2, KRT20, KRT24, KRT25, KRT27, KRT28, KRT3, KRT31, KRT32, KRT33B, KRT34, KRT35, KRT37, KRT38, KRT39, KRT4, KRT40, KRT5, KRT6A, KRT6B, KRT6C, KRT71, KRT72, KRT73, KRT74, KRT75, KRT76, KRT77, KRT78, KRT79, KRT8, KRT80, KRT81, KRT82, KRT83, KRT85, KRT86, KRTAP10-5, KRTAP10-6, KRTAP10-9, KRTAP4-12, KRTAP4-4, KRTAP4-7, KRTAP9-2, KSR1, KSR2, L3MBTL3, LAMTOR1, LAMTOR2, LAMTOR3, LAMTOR4, LAMTOR5, LATS1, LATS2, LCK, LDB1, LDB2, LDLR, LIF, LIMK1, LIMS1, LIN7A, LIN7B, LMNA, LMNB1, LMNB2, LMO1, LMO2, LMO4, LRCH3, LRPAP1, LRRC4C, LRRC8A, LRRK1, LRRK2, LSAMP, LSM1, LSM2, LSM3, LSM4, LSM5, LSM6, LSM7, LY96, MACROH2A1, MAD2L1, MAD2L1BP, MAD2L2, MAF, MAGOH, MAML1, MAP1LC3A, MAP1LC3B, MAP1LC3C, MAP2K1, MAP2K2, MAP2K3, MAP2K4, MAP2K5, MAP2K6, MAP2K7, MAP3K1, MAP3K14, MAP3K5, MAP3K6, MAPK1, MAPK11, MAPK14, MAPK3, MAPK6, MAPK9, MAPKAPK5, MAPRE1, MAPRE2, MAPRE3, MARK4, MAT2A, MATK, MAX, MCFD2, MCIDAS, MCL1, MCM2, MCM3, MCM4, MCM5, MCM6, MCM7, MCTS1, MDM2, MDM4, MEF2A, MET, METTL1, METTL3, MICALL2, MIS12, MKI67, MKKS, MKNK2, MLH1, MLKL, MLLT3, MMP14, MOB1A, MOB1B, MOS, MPHOSPH8, MPP3, MPP7, MPZL2, MRGBP, MRPL50, MRPL58, MRPS18B, MSH2, MSH4, MSH6, MST1, MST1R, MSTN, MSX2, MT-CO2, MTA1, MTA2, MTA3, MTM1, MTMR6, MTMR7, MTNR1A, MTNR1B, MTOR, MXD1, MYBPC2, MYC, MYCN, MYD88, MYH9, MYL12B, MYO18A, MYO19, MYOM2, MYRIP, NAA50, NABP1, NABP2, NAP1L2, NAPA, NAPB, NCBP1, NCBP2, NCF2, NCF4, NCK1, NCK2, NCKAP1, NCOR2, NCR3, NCSTN, NDC80, NDP, NDUFA11, NDUFA12, NDUFA2, NDUFA9, NDUFS2, NDUFS3, NDUFS4, NDUFS5, NDUFS7, NDUFV1, NECTIN1, NECTIN2, NECTIN3, NEDD8, NEDD9, NEFL, NEGR1, NEK1, NEK11, NEK8, NEK9, NELFCD, NEUROG3, NFE2L2, NFKB1, NFKB2, NFKBIA, NFKBIB, NFKBIE, NFYA, NFYB, NGF, NGFR, NGLY1, NHEJ1, NHERF1, NKX3-1, NLRP1, NME1, NME2, NOM1, NONO, NOP56, NOP58, NOTCH1, NPC1, NPM2, NR0B1, NR1H3, NSF, NSMCE1, NTNG1, NTNG2, NUBPL, NUDT21, NUF2, NUFIP1, NUP107, NUP133, NUP50, NUP58, NUP62, NUP85, NXF1, NXT1, NXT2, OCRL, ODC1, ORAI3, ORC1, ORC2, ORC3, ORC4, ORC5, OTUB1, OVOL2, OXSR1, P4HB, PACSIN1, PACSIN2, PAFAH1B1, PAFAH1B2, PAK6, PAN2, PARD6B, PATJ, PAX3, PAX6, PBRM1, PBX2, PBX4, PCBP1, PCCA, PCGF1, PCGF2, PCGF3, PCGF5, PCGF6, PCNA, PDCD1, PDCD4, PDCD6, PDGFB, PDGFRB, PDHB, PDIA3, PDK1, PDPK1, PEA15, PELO, PEX3, PEX6, PFKFB3, PFKFB4, PFKM, PFN1, PGBD1, PGGT1B, PHLPP1, PI4KB, PIAS3, PIDD1, PIK3C3, PIK3CA, PIK3CD, PIK3R1, PIK3R2, PIK3R3, PITX1, PKD2, PKIA, PKMYT1, PKNOX1, PKNOX2, PLAGL2, PLAU, PLCG1, PLCG2, PLK1, PLK4, PLRG1, PLXNB1, PLXNB2, PLXNC1, PMAIP1, PMS2, PNRC2, POC1A, POLD2, POLE2, POLE4, POLG, POLR1A, POLR2C, POLR2E, POLR2F, POLR2G, POLR2J, POLR2J3, POT1, POU6F2, PPARG, PPIE, PPIH, PPIL1, PPME1, PPP1CA, PPP1CB, PPP1CC, PPP1R10, PPP1R12A, PPP1R13B, PPP1R13L, PPP1R16A, PPP1R2, PPP1R2B, PPP2CA, PPP2CB, PPP2R1A, PPP2R1B, PPP2R2A, PPP2R2B, PPP2R2C, PPP2R2D, PPP2R5A, PPP2R5B, PPP2R5D, PPP3CA, PPP4C, PPP5C, PPP6C, PRDM14, PRDX2, PRDX4, PRIM2, PRIMPOL, PRKAA1, PRKAA2, PRKAB1, PRKAB2, PRKACA, PRKACB, PRKAG1, PRKAG2, PRKAR1A, PRKAR1B, PRKCE, PRKCQ, PRKCZ, PRKDC, PRKRA, PRKX, PRMT8, PRPF19, PRPF3, PRPF31, PRPF4, PRPF6, PRPF8, PRPH, PRPS1, PRPS2, PRPSAP1, PSD, PSMA1, PSMA2, PSMA4, PSMA5, PSMA6, PSMA7, PSMB1, PSMB2, PSMB3, PSMB4, PSMB5, PSMB7, PSMB9, PSMC1, PSMC4, PSMC5, PSMC6, PSMD10, PSMD13, PSMD14, PSMD3, PSMD4, PSMD6, PSMD7, PSMD9, PSME1, PTK2, PTK2B, PTP4A1, PTP4A2, PTPN1, PTPRJ, PTPRN, PTPRZ1, PVR, PYCARD, PYGB, PYGM, PYM1, RAB10, RAB11A, RAB11FIP2, RAB12, RAB14, RAB1A, RAB1B, RAB22A, RAB25, RAB27A, RAB35, RAB3A, RAB3IL1, RAB4A, RAB5A, RAB5B, RAB5C, RAB6A, RAB8A, RAB9A, RABEP1, RABGGTB, RABIF, RAC1, RAC2, RACK1, RAD1, RAD23A, RAD23B, RAD51, RAD51C, RAD51D, RAE1, RAET1E, RAET1G, RAF1, RALA, RALB, RALGDS, RAMP2, RAN, RANBP9, RANGAP1, RAP1B, RAP1GAP, RAP2B, RARA, RARG, RASD1, RASSF3, RASSF5, RB1, RBBP4, RBBP7, RBFOX1, RBM3, RBM8A, RBMX, RBMY1E, RBMY1J, RBPJ, RBX1, RCC1, RCOR1, RCOR2, REL, RELA, RELB, REN, RFC1, RFC2, RFC4, RGL1, RGS14, RGS17, RHOA, RHOJ, RHOXF2, RIGI, RILP, RING1, RIPK3, RMI1, RNASEH2B, RND1, RNF11, RNF111, RNF14, RNF167, RNF19B, RNF2, RNF25, RNF31, RNH1, RNMT, ROCK1, ROS1, RPA1, RPA3, RPGR, RPGRIP1, RPGRIP1L, RPL4, RPLP0, RPLP1, RPRD1B, RPS27A, RPS6, RPS6KA3, RPTOR, RRAGA, RRAGB, RRAGC, RRAGD, RUNX1, RUVBL2, RXRA, RXRB, RYBP, RYR2, S100A1, S100A10, S100A14, S100A2, S100A3, S100A4, S100A6, S100A7A, S100A8, S100B, S100P, S100Z, SAE1, SAT1, SCAND1, SCMH1, SCN5A, SCNN1A, SDHA, SEC23A, SEC24C, SEC24D, SEH1L, SEMA3E, SEMA4A, SENP1, SENP2, SEPTIN1, SEPTIN10, SEPTIN11, SEPTIN12, SEPTIN3, SEPTIN5, SEPTIN6, SEPTIN7, SEPTIN8, SEPTIN9, SERGEF, SERPINC1, SETD1A, SF1, SF3A1, SF3B2, SF3B4, SFMBT2, SFN, SFRP1, SGO1, SGTA, SH2D1A, SH3GL1, SH3GL2, SH3GL3, SH3GLB1, SH3KBP1, SHARPIN, SIN3A, SIRPG, SIX1, SKA2, SKA3, SKIC8, SKIL, SKP1, SKP2, SLBP, SLC15A3, SLIT2, SLU7, SMAD1, SMAD2, SMAD3, SMAD4, SMAD6, SMARCB1, SMC2, SMC3, SMG5, SMN2, SMU1, SNAP23, SNAP25, SNAP29, SNF8, SNRNP200, SNRNP40, SNRNP70, SNRPA, SNRPA1, SNRPB, SNRPD2, SNRPE, SNRPF, SNW1, SNX1, SNX2, SNX33, SOCS1, SOCS3, SOX10, SPAG9, SPATA13, SPC24, SPSB1, SPSB2, SPSB4, SPTA1, SPTAN1, SPTLC3, SRC, SRP14, SRP19, SRPK1, SRPK2, SRSF1, SRXN1, SSRP1, SSTR2, STAG1, STAG2, STAM, STAT2, STAT3, STIM2, STK11, STK24, STK25, STK26, STK3, STK38, STK38L, STK39, STK4, STK40, STOML1, STRADB, STRN, STRN3, STRN4, STUB1, STX11, STX12, STX17, STX19, STX1A, STX1B, STX4, STX8, SULT1A1, SULT1B1, SULT1C3, SULT2B1, SUMO1, SUMO2, SUMO3, SUPT4H1, SUPT5H, SUV39H1, SYK, SYNE1, SYNE2, SYTL4, TAB1, TAB2, TAF1, TAF10, TAF13, TAF9, TAL1, TAP2, TARS1, TARS3, TAX1BP1, TBC1D17, TBC1D5, TBK1, TBP, TBPL1, TBX19, TBX22, TBX6, TCEA1, TCF12, TCF3, TCF4, TCF7L2, TCP1, TEAD2, TEAD3, TEAD4, TECPR1, TEK, TEN1, TERF2, TERF2IP, TES, TFRC, TGFA, TGFB1, TGFB3, TGFBR1, TIGIT, TIMM9, TIMP1, TJP2, TLN1, TLR3, TLR4, TLX1, TMED7, TNFRSF10A, TNFRSF11A, TNFRSF11B, TNFRSF13B, TNFRSF14, TNFRSF1A, TNFRSF1B, TNFSF10, TNFSF14, TNFSF4, TNKS, TNKS2, TNNC1, TNNI1, TNNI3, TNNT1, TNPO1, TOB2, TOM1L1, TONSL, TP53, TP53BP2, TP53RK, TP63, TP73, TPM4, TPX2, TRAF1, TRAF2, TRAF5, TRAF6, TRAPPC1, TRAPPC3, TRAPPC5, TRAPPC6A, TRAPPC6B, TRIM11, TRIM17, TRIM2, TRIM23, TRIM24, TRIM27, TRIM28, TRIM33, TRIM39, TRIM41, TRIM62, TRMT112, TTC7B, TTN, TUBA1A, TUBB3, TUBG1, TUBGCP3, TWIST2, TXK, TXNDC5, TXNIP, TXNL4A, TYK2, U2AF1, U2AF2, UBA2, UBA3, UBA5, UBB, UBC, UBE2B, UBE2D1, UBE2D2, UBE2D3, UBE2D4, UBE2E1, UBE2E2, UBE2E3, UBE2I, UBE2K, UBE2L6, UBE2M, UBE2N, UBE2S, UBE2V1, UBE2W, UBE3A, UBL4A, UBN1, UBQLN2, UBXN2B, UBXN6, UBXN7, UCHL5, ULBP3, ULK1, ULK2, UNC119, UPF1, UPF2, UPF3A, UPF3B, UQCRC1, USF2, USH1C, USP1, USP11, USP12, USP14, USP17L30, USP37, USP39, USP46, USP7, UTP4, VAMP1, VAMP2, VAMP3, VAMP4, VAMP5, VAMP8, VAPA, VAV1, VCP, VEGFA, VEZF1, VGLL4, VHL, VIM, VPS25, VPS26A, VPS26B, VPS33A, VPS35, VPS4B, VTA1, WAPL, WAS, WASF1, WASF2, WASL, WDR12, WDR20, WDR48, WDR5, WDR77, WDR82, WDR83, WNK1, WNK4, WNT3A, WRN, WWP2, XIAP, XPC, XPO1, XPO7, XPOT, XRCC1, XRCC3, XRCC4, XRCC5, XRCC6, YAF2, YAP1, YBX1, YWHAB, YWHAE, YWHAH, YWHAQ, YWHAZ, ZAP70, ZBTB12, ZBTB17, ZBTB2, ZBTB24, ZBTB25, ZBTB34, ZBTB38, ZBTB42, ZBTB43, ZBTB48, ZBTB49, ZBTB6, ZBTB7B, ZBTB8A, ZFP41, ZHX1, ZKSCAN4, ZKSCAN7, ZNF121, ZNF124, ZNF138, ZNF16, ZNF165, ZNF17, ZNF175, ZNF23, ZNF232, ZNF24, ZNF260, ZNF263, ZNF264, ZNF3, ZNF317, ZNF329, ZNF35, ZNF394, ZNF408, ZNF410, ZNF417, ZNF449, ZNF48, ZNF496, ZNF497, ZNF526, ZNF572, ZNF575, ZNF578, ZNF581, ZNF587, ZNF648, ZNF696, ZNF76, ZNF768, ZNF774, ZNF79, ZNF792, ZNF837, ZNRF3, ZSCAN12, ZSCAN16, ZSCAN18, ZSCAN21, ZSCAN22, ZSCAN23, ZXDA
